Paper: PMC10838985
Source: Rummagene, which extracts columns of genes from supplementary tables. Genes are given as human symbols even where the study used another organism, and not in the table's order.

Column: fgene-14-1301439.nxml-TABLE_2-Gene
Genes (8): FGFR3, NALCN, COL1A2, PKD2, FIG4, P3H1, SEC24D, EPG5

Column: Table3.DOCX-0-Gene
Genes (5): JAG1, GATA6, KIF2A, NBAS, OTX2

Column: Table3.DOCX-2-Gene
Genes (8): TRPV4, FGFR3, NOTCH2, PTPN11, RNF125, PKD1, KIF22, SOX9
